Paper: PMC8926928 (part 1 of 2)
Gene lists read by software from the paper's tables and supplementary files (Rummagene). Names were converted to human gene symbols, whatever the organism studied; row order is not kept.

Column: LSA-2022-01380_TableS4.xlsx-Sheet1-sgCTL_HGF_vs_sgCTL
Genes (13): LRRC8A, SNTB2, RAB35, RALB, LSR, STXBP2, SLC29A1, SNTB1, RAP1B, RRAS, ATP13A3, SLC16A1, GNAQ

Column: LSA-2022-01380_TableS4.xlsx-Sheet1-sgMAP4K4_HGF_vs_sgMAP4K4
Genes (95): ESYT2, LYN, OSBPL9, EPN1, SLC12A2, STXBP3, ABCC4, ITSN1, NUP155, ADAM15, PLS3, F11R, BICD2, CD55, EPN2, FSCN1, KIDINS220, CXADR, HLA-B, DAB2, DSTN, ATP2B1, SH3BP4, EPB41L1, JAK1, LLGL1, STX2, UBTD2, EPS15L1, ABCC1, CHMP6, NF2, SLC16A3, STON2, SPAG1, HLA-A, ITGA5, CASK, B2M, SLC38A10, RAB34, NOTCH1, MICB, ATP13A3, LGALS3, ATP11C, CD276, TENM3, GPRIN1, PPP3R1, PTPRS, RASA3, ABCB1, RP2, ATP1A1, AGFG1, ATP1B3, LIN7C, SLC4A7, EPHA2, ICAM1, ALCAM, ATP2B4, TTC1, USP19, MYO1B, MCAM, ERCC4, MYO1E, RAB13, AP2M1, GNA11, GOLGA1, EPB41, SNAP23, GNB2, IGSF3, PIP5K1A, GNAI1, MPZL1, L1CAM, BCAM, STX3, EZR, RHEB, APPL1, RHBDF2, ULBP3, TBC1D24, VANGL1, MSN, GNAQ, SLC3A2, CROCC, SLC4A2

Column: LSA-2022-01380_TableS4.xlsx-Sheet1-sgMAP4K4_HGF_vs_sgCTL_HGF
Genes (146): SLC16A1, PLCD3, ALCAM, ABCC1, ATP2B4, SLC7A5, SLC29A1, EPB41, AP2A1, PVR, CASK, SH3BP4, TMEM237, MET, CD276, SQSTM1, RAB8B, B2M, TENM3, METTL9, SLC16A3, STXBP2, IGSF3, ATP11A, SLC5A6, SLC4A7, CD99, STXBP3, LRRC8A, SLC4A2, FSCN1, ULBP2, SLC12A2, FYN, NUP155, CXADR, GNB2, EPB41L1, ATP1A1, SEMA3C, PIP5K1A, FARP1, EPHA2, CD44, BCAM, ICAM1, EPS15L1, TTC1, SLC7A1, PPP3R1, SLC7A11, ATP2B1, GNB4, ATP11C, PTPRK, EPS15, STEAP3, EPHB4, RRAS2, USP33, ATP7A, ESYT2, SLC9A1, SLC19A1, RAP2B, SLC31A1, DAG1, SNTB2, SLC43A2, NOTCH1, AP2B1, GNAI2, ADAM9, ANXA6, ITGA5, EPN1, RHEB, FMNL1, ANO6, JUP, TBC1D24, EPB41L2, AGFG1, CD59, LIN7C, CD58, MARCKSL1, LYN, GNAI1, HLA-B, ARF6, IGSF8, AP2A2, RAP1B, MPP7, RHBDF2, MSN, MYO1C, ATP13A3, ALDOA, CFL1, PTPRF, SLC19A2, RAB3A, RALA, PTPRA, GNA11, SLC39A6, RAB13, GNAQ, ABCB1, NOTCH2, RRAS, SNAP23, ABCC4, PIP4K2B, SLC39A14, CNNM4, RAB8A, SLC20A1, EFR3A, SLC2A1, ROR1, CADM1, FAS, IL10RB, SLC26A2, AIDA, RP2, GNAI3, VANGL1, BTN2A1, SNTB1, GNG12, BSG, RAB35, LLGL1, CNNM3, C2CD5, FLVCR1, TMEM132A, SLC12A7, STON2, PRNP, CD55, RALB

Column: LSA-2022-01380_TableS3.xlsx-Sheet1-sgCTL_HGF_vs_sgCTL; LSA-2022-01380_TableS3.xlsx-Sheet2-Gene
Genes (45): ATP13A3, SLC33A1, COQ6, FAM20B, LNPK, LPCAT4, MRC2, POR, SLC29A1, MGAT1, NCEH1, STXBP2, KIAA2013, HSD17B12, COX15, STT3B, TOR1B, LSR, NSDHL, SCAMP3, NUDC, CEP170, SLC16A1, YIPF3, FTO, CYP2S1, SCAMP1, CYP20A1, TMT1A, DHODH, ARSD, GUSB, RAP1B, SORT1, PAM, TMEM165, TAP1, ATL1, SLC7A6, B3GLCT, METTL15, TIMMDC1, GLB1, LPCAT1, LRRC8A

Column: LSA-2022-01380_TableS3.xlsx-Sheet1-sgMAP4K4_HGF_vs_sgMAP4K4
Genes (276): HDAC2, AIFM1, KIAA2013, ITPR3, CAV1, HACL2, MCAM, STT3B, GUSB, BCL2L13, RABGAP1, SNX14, MAVS, HMOX1, FUT8, F11R, TMED2, QARS1, TYW1, SLC33A1, SLC12A2, TBL2, ODR4, L1CAM, SLC3A2, NUCB2, EPHA4, CKAP4, ELOVL5, NUCB1, PTPRG, STT3A, SDF4, PTPRE, RBM3, GTF3C3, CTSZ, CCDC134, TAP2, PGRMC2, GGCX, BCAP31, TMPO, SGPL1, IGSF3, TMED5, CRTAP, PLBD2, SV2A, PKN2, MARCHF5, IGF2R, CNOT1, NUDC, RTN4, RHOT2, TM9SF1, AGPAT3, ATL1, ARL6IP1, PREB, TPM1, RETREG2, VANGL2, ITSN1, TMEM43, ADAM15, HLA-F, CDC27, LETM1, MBOAT7, SUMF2, FTH1, MOSPD2, USE1, CLCN7, HLA-A, MAN2A1, STX6, ABCC1, BNIP1, APOL2, ABCB6, SLC4A2, NTM, UBAC2, VTI1A, HERC4, ZMYND11, NUP50, VANGL1, ECHDC1, STX2, ECE1, DHCR24, VTI1B, ERMP1, NAT10, PRAF2, EMD, HUWE1, ESYT1, STX16, P4HA2, ATP2B4, PDZD8, ATP13A3, OSBPL8, CYP4F11, LMAN2L, TOR1AIP1, HACD3, FADS1, SOAT1, VAMP3, PFKP, ATP5PB, SEMA4C, GOSR2, OCIAD1, LBR, UTP18, ALCAM, TENM3, SLC35B2, DHX36, RPN2, TIMMDC1, TOMM22, VMP1, PCMT1, HLA-G, DNAJB12, NECTIN1, ABCB1, ATP6V0A1, FADS2, STX12, SEC63, DKC1, MYOF, ABCC4, UTP4, TM9SF2, SLC12A9, FZD7, DNAJC13, TMX2, SNAP23, LCLAT1, WFS1, KIDINS220, GPAT4, BCAM, ANO10, GOLGA5, PIGT, ERP29, MTHFD1, ATXN2L, RPN1, ESYT2, TM9SF3, COL4A2, NBAS, ATP1A3, FAF1, CYB5R1, MOGS, TXNDC12, SURF4, CXADR, USP48, KTN1, TEX2, ACBD5, VAMP4, POMK, CPT1A, DIABLO, GPX8, FAM3C, C1GALT1, PIGK, SIRPA, SLC4A7, ABCD3, ATP1B3, RRM1, DCBLD1, FIS1, LEMD2, RHBDF2, TMTC3, ICAM1, DEGS1, STX10, SPAG9, HMGCR, EPHA2, HMOX2, CCDC51, PNPLA6, CUX1, STX8, LRRC59, FDPS, TM9SF4, ARL6IP5, ALDH3A2, DHCR7, SLC16A3, USP19, TNFRSF10B, DPAGT1, UGGT1, SEC62, EEF1E1, TNFRSF8, NECTIN3, STX7, TENM2, MPZL1, DNAJC10, REEP5, GANAB, TECR, ATP11C, GALNT1, GNL2, SCD, ZMPSTE24, MLEC, PLXNA2, NCLN, LRPAP1, FKBP7, TMC5, ADGRE5, DDRGK1, PXDN, FXR1, MRC2, HEXB, SEC22B, ATG9A, KCNMA1, TOMM70, ITGA5, HLA-B, SLC38A10, GALNT7, ATP2A2, STX3, STX17, GALNT2, CDH2, ITGB1, NECTIN2, DSC1, ATP2B1, PTPRS, JAM3, EFNB2, ATP1A1, TOR1AIP2, POMGNT1, KLRG2, RHOT1, UBA6, SMPD4, PRMT3, ALG5, CD33, CD276, PLRG1

Column: LSA-2022-01380_TableS3.xlsx-Sheet1-sgMAP4K4_HGF_vs_sgCTL_HGF
Genes (385): TMEM38B, CERS6, STEAP3, TMEM87B, PIGA, SLC26A2, PLRG1, NAT10, WFS1, GALNT2, SLC9A1, SPCS2, ANO6, MAN2A1, TECR, SCAMP3, PXDN, CXADR, EPHB2, TMEM209, TM9SF3, SEC61A1, RPN2, ABCB1, DHODH, STT3B, GPAT4, PIGT, ITPR3, DAGLB, MGAT2, TM9SF4, YIPF3, SLC19A2, STRAP, CDS2, SUN2, HMGCR, FUT8, COX15, TMT1A, ERMP1, FMNL1, SLC20A1, ABCC4, EEF1E1, SLC16A1, FAM234A, UBAC2, SLC35F6, SLC29A1, SLC25A6, SLC30A6, FTH1, TEX2, ACSS3, SLC4A2, PAM, YME1L1, ALDH3A2, GNL2, NUP210, KIAA2013, MRC2, FKBP11, AIFM1, SYVN1, SEMA4C, CUX1, GALNT1, AKAP1, GUSB, POMGNT1, IGSF3, MOGS, TM9SF2, LRRC8A, CADM1, ADAM10, SLC25A5, EXT2, NECTIN3, SLC12A9, ZMPSTE24, PTPN1, CDH4, STBD1, APH1A, MBOAT7, ERGIC2, SLC33A1, MBOAT2, SNRNP40, DNAJC13, CERS2, ATL3, STX7, CD276, TMED5, SLC5A6, FAR1, CD58, SLC27A4, TFRC, SLC4A7, PTPRE, CD99, TBL2, ATG9A, LPCAT4, ATP13A2, VTI1B, ESYT1, MYOF, GALNT14, TPBG, TMEM43, STX8, ATRN, SPNS1, ATL1, SLC39A6, ATP13A3, SLC31A1, CLCN3, ABHD12, ACSS1, HLA-G, SCAMP4, STX6, CLPTM1, SLC12A2, CYP1B1, EOGT, SLC16A3, TAP2, ALG8, EPHB4, CAPZA2, LPCAT1, LMAN1, SLC35E1, STXBP2, ATP11A, IGSF8, MFN2, SCCPDH, DCAKD, NCEH1, ETV6, SUSD5, BCS1L, TMEM132A, PTPRK, MET, SEC11A, SMARCC1, MMP14, C1GALT1C1, BCAP31, ALG1, HEXB, ANO10, FTO, NUCB2, IGF2R, GOSR2, CDH11, TAP1, SMPD4, COQ6, PREB, PPIL3, SNX13, ATP1A1, SCD, HDAC2, TMX2, VMP1, SLC44A1, CCDC134, PTPRF, CNNM4, TIMMDC1, GALNT7, PTPRA, SLC38A2, TENM3, SLC12A7, NRP2, ATP7A, TM9SF1, HACL2, CNNM3, ALCAM, EBP, ZFYVE27, SNAP23, UGGT1, ATP12A, ULBP2, SLC35B2, RAP1B, THOC1, ATP2C1, ZDHHC13, STX16, DAG1, SACM1L, LBR, NOTCH2, MEST, GPD2, NCLN, ICAM1, FLVCR1, SLC25A12, CADM3, CYB5R1, TYW1, ATXN2L, CD44, ENDOD1, PLOD2, MPDU1, TMEM165, RHOT2, GPAT3, METTL15, DERL2, DHCR7, SLC2A1, ACSL3, ALG11, SLC19A1, C2CD5, RHOT1, ATP2B1, PTPRG, SLC25A3, RUSF1, CPT1A, FZD7, KDELR1, ABCC1, SNX19, GPX8, PIGG, ESYT2, NUCB1, FAT3, ATP1A3, IL10RB, CEP170, GANAB, MARCHF5, FADS1, BTN2A1, LRP1, SLC39A14, AGPAT1, FADS2, ABCB6, FNDC3A, MLF2, NUP50, SOAT1, SNX14, DNAJC10, FAM20B, SPTLC2, SLC12A4, EMD, ALG5, ATP2B4, TPM1, BCAM, PGRMC1, PLXNA2, PIGK, CYP4F11, SFXN1, SQLE, STT3A, HACD3, SRP14, CACHD1, ITGA5, BNIP1, GGCX, JAM3, ATP11C, ELOVL1, ITGB1, LRRC59, OXA1L, WLS, TMC5, RPN1, LMAN2L, AMFR, NDC1, EPHA2, TRHDE, TMEM87A, ECE1, YIPF5, SV2A, SLC7A5, FDPS, HLA-B, ADAM9, LRRC15, TMED10, POR, PCMT1, SLC7A6, CYP2S1, MTFR1L, SLC2A3, ODR4, MLEC, B3GLCT, PGRMC2, VANGL1, CAV1, SLC43A2, NUDC, ATL2, SUMF2, GPAA1, ACSL5, UTP18, SLC7A1, USE1, RETREG3, NSDHL, DEGS1, PDZD8, KDSR, PRNP, ABCD3, ALG9, GPHRB, AUP1, SLC7A11, ADPGK, LRPAP1, MSMO1, MGAT1, NTM, SFXN3, ABHD16A, ZDHHC6, SORT1, ARSD, MOSPD2, ATP6V0A2, CDH2, DDOST, RHBDF2, TMEM126A, TGFBI, FAM3C, PVR, BSG, SURF4, KCNMA1, MAN1A2, SEC63, SIGMAR1, TMEM237, PIGS, ERGIC1, DHCR24, LNPK, STX12, ABCB7, KIRREL1, ATP2A2, ROR1, TMPO, NRP1, CDKAL1, CYP20A1

Column: LSA-2022-01380_TableS6.xlsx-Table_S6-Sybr_Green_qPCR_primers
Genes (24): SH3GL2, CD276, CLIC1, RAC1, SH3GL1, PVR, ARF6, FLOT2, CLTC, DNM1, FLOT1, ABCC1, RHOA, CAV1, SH3GL3, GAPDH, SLC29A1, CTBP1, MAP4K4, ARHGAP26, LRRC8A, LDLR, CDC42, DNM2

Column: LSA-2022-01380_TableS2.xlsx-Summary_PM-sgCTL_HGF_sgCTL; LSA-2022-01380_TableS2.xlsx-A_PM_sgCTL_HGF_vs_sgCTL-Gene; LSA-2022-01380_TableS2.xlsx-A_PM_sgCTL_HGF_vs_sgCTL-Gene_Symbol; LSA-2022-01380_TableS2.xlsx-A_PM_sgCTL_HGF_vs_sgCTL-Unnamed_17; LSA-2022-01380_TableS2.xlsx-A_PM_sgCTL_HGF_vs_sgCTL-Gene_name
Genes (320): RAP2B, INF2, AP2M1, HLA-B, MET, STXBP2, DLG1, ATP11C, SCRIB, SLC38A10, PLD2, ABCB1, LMNA, USP19, MYO1C, CD70, SLC7A11, SLC3A2, LLGL1, ITGA2, SLC43A2, DSG2, RP2, AGFG1, RAB8B, BCAM, RAB31, CD59, UBE4A, CD44, SLC5A6, AP2B1, MGRN1, DAB2, ADAM9, AP2A2, ATP2B3, CD81, FAS, TIMP2, CD109, GTF2I, CROCC, GNB1, MYO10, RAB6A, C2CD5, ABCC4, SNX9, FYN, SQSTM1, PPP3R1, STON2, GNAI2, GPR107, SLC16A1, RAB13, CD99, RALB, RHOA, PPP3CA, EPN2, ANO6, RHEB, ITGA3, STOM, BASP1, GNAI3, CNNM4, NOTCH1, SYNE2, CLIC4, STX4, ANXA6, ADAM17, VRK1, ISOC1, ITGB8, HSPG2, GNB2, VCP, LTBR, ICAM1, PRNP, LIN7C, CD99L2, YES1, EPHA2, IGSF8, ENG, SLC12A2, GNAI1, ADAM15, DSTN, RHOG, FMNL1, EPS15, MSN, PTPRK, STX3, ATP7A, GPRIN1, RAI14, MICB, ITGA5, NHERF1, PTPRA, RDH14, PROCR, ANTXR1, RRAS2, SNAP23, CXADR, METTL9, BCL2L12, ITGA1, EPB41L1, SLC1A5, MPZL1, SLC2A1, BSG, NOTCH2, KIAA0319L, FIBP, DCBLD2, GNB4, RAB8A, IGF1R, AIDA, RAB23, CFL1, HLA-A, STEAP3, LRRC8D, MYO1B, SLC29A2, LSR, SLC12A7, RHOB, F11R, EFR3A, RMND5A, ATP1B3, PTPRJ, SPDL1, SLC16A3, IGSF3, SLC7A1, CD9, RAB34, EPB41L2, DDR2, RASA3, TTC1, PXN, SLC39A10, TMEM222, NHERF2, CPD, SLC31A1, AP2A1, B2M, S100A10, SLC29A1, ERCC4, RAB22A, ATP2B1, CD55, LGALS3, ATP1B1, GNA13, NUMB, NPTN, ZDHHC5, GOLGA1, CYRIB, RALA, APPL1, GNAQ, BICD2, CLN5, ABCC1, SPAG1, SLC26A2, RAB3A, ALCAM, EPS15L1, UBTD2, RAP1B, TMEM237, FARP1, KIDINS220, RAP2C, CPM, IL10RB, BTN2A1, CADM4, NRAS, ITGAV, INSR, CD276, CLMP, TRIM23, CNP, JAK1, PTPRS, ATP13A3, TNFRSF10A, CADM1, SLC4A2, PLXNA1, SLC1A4, PTPRF, USP33, ITGB5, LRRC8A, SLC39A14, ATP11A, SLC19A2, PVR, EPB41, ESYT2, SLC30A1, EGFR, LRRC1, ULBP3, EPN1, CD58, LYN, EZR, FAM177A1, CDC50A, RAB3D, L1CAM, PANX1, RAB35, ITGA6, AP2S1, PIP4K2B, SLC9A1, FSCN1, NF2, SLC44A2, CASK, MARCKSL1, RAB27A, EPHB4, SLC4A7, DAG1, TLN1, SLC7A5, MYO1E, GPC1, TRAF7, EPB41L5, SNTB2, FRMD8, DMD, TBC1D24, CDC42, CCNYL1, VASN, ITPRIP, JUP, OSBPL9, KRAS, CHMP6, TENM3, ITSN2, GIPC1, ARF6, PLXNB2, GNPTG, SLC19A1, SLC20A1, AXL, ATP1A1, PLAUR, SLC39A6, LRRC8E, ATP2B4, CLSTN1, GOLGA7, OSBPL5, HLA-C, PIP4K2A, VANGL1, PTGFRN, GNAS, CTDSPL, ITSN1, LMNB1, ALDOA, STXBP3, SNTB1, ROR1, F3, TMEM132A, ROBO1, CFL2, RAP1A, USO1, NUP155, RRAS, EFNB1, CD47, GNA11, CD46, ULBP2, SH3BP4, CNNM3, PLS3, CSPG4, FLVCR1, LRRC57, SEMA3C, MPP7, PIP5K1A, GNG12, MCAM

Column: LSA-2022-01380_TableS2.xlsx-Summary_PM-sgMAP4K4_HGF_sgMAP4K4; LSA-2022-01380_TableS2.xlsx-B_PM_sgMAP4K4_HGF_vs_sgMAP4K4-Gene; LSA-2022-01380_TableS2.xlsx-B_PM_sgMAP4K4_HGF_vs_sgMAP4K4-Gene_Symbol; LSA-2022-01380_TableS2.xlsx-B_PM_sgMAP4K4_HGF_vs_sgMAP4K4-Unnamed_17; LSA-2022-01380_TableS2.xlsx-B_PM_sgMAP4K4_HGF_vs_sgMAP4K4-Gene_name
Genes (329): IGSF3, B2M, RHOB, PPP3R1, EPN2, CAB39, ITGA6, SLC19A1, FMNL1, SLC16A1, ADAM15, CFL2, ATP2B4, MSN, DAG1, RAB6A, AIDA, CHMP6, CSPG4, CD81, ITGB5, ANTXR1, TMEM237, ITPRIP, CROCC, PIP4K2A, LIN7C, MCAM, KIAA0319L, LSR, SLC5A6, ATP13A3, ADAM17, EPB41L5, ULBP3, ZDHHC5, GNAI2, PANX1, AP2S1, BICD2, GNB4, GOLGA1, ROBO1, SLC4A7, ANO6, FARP1, BASP1, DSTN, SEMA3C, NHERF1, PVR, CD70, IGF1R, SLC16A3, FIBP, CD58, AXL, ATP1A1, ITGB8, RHEB, VRK1, OSBPL9, VANGL1, LMNA, SNTB1, TNFRSF10A, HLA-B, ABCC1, PPP3CA, CLMP, RAB3D, NUMB, EGFR, SLC7A11, GIPC1, HSPG2, PLXNA1, USO1, PLS3, PTPRS, ADCY9, RALA, CTDSPL, SLC1A5, RALB, ADAM9, CLDND1, CADM4, SLC20A1, CTNNAL1, SPDL1, RAB34, CD99, PIP4K2B, PROCR, INF2, INSR, RAB35, IGSF8, ALCAM, FARP2, LTBR, ATP11A, PLCD3, CASK, NHERF2, C2CD5, ERCC4, MET, RASA3, PTGFRN, RAB8B, INPP5A, RAB22A, TIMP2, NUP155, PXN, EPHB4, YES1, BSG, LRRC8D, LGALS3, METTL9, USP33, PLD2, SNX9, ENG, GPRIN1, EPN1, VCP, SYNE2, SLC43A2, SLC3A2, FLVCR1, JUP, RP2, JAK1, GNAQ, HLA-A, ATP7A, TMEM132A, ESYT2, SNTB2, GPC1, LRRC1, ALDOA, ULBP2, SLC44A2, MPP7, CPD, KRAS, ITGAV, SLC9A1, ITSN1, EPB41, L1CAM, RAP2C, PIP5K1A, MYO1B, SLC30A1, NCS1, APPL1, SQSTM1, ICAM1, LRRC8A, LLGL1, UFC1, GNPTG, PLAUR, EPS15L1, AP2A2, DMD, AP2A1, EFR3A, F3, DAB2, STXBP2, SLC39A14, SLC12A7, LYN, CFL1, STON2, F11R, GOLGA7, RAB8A, SLC43A3, ABCB1, ITGA5, RAB23, SPAG1, MPZL1, CLIC4, DLG1, SLC1A4, ATP1B1, TTC1, SH3BP4, RAB13, AGFG1, KIDINS220, TMEM222, CD59, GNAI3, STX4, RHBDF2, CD99L2, PLXNB2, FAS, PRNP, BCL2L12, NOTCH1, SLC12A2, PTPRA, TLN1, IL10RB, NPTN, EPHA2, ATP2B3, RDH14, GNB1, FYN, NF2, ROR1, CLN5, SLC2A1, TBC1D24, ABCC4, GNB2, PTPRF, SNAP23, DCBLD2, RAP2B, SLC29A1, GNG12, S100A10, SLC7A5, SLC7A1, CD46, SLC38A10, EPB41L1, IL6ST, TENM3, SLC29A2, ISOC1, SLC4A2, CADM1, CD47, TRIM23, SLC39A10, ITGA3, BCAM, RAB31, USP19, RAB3A, RHOA, ITGA1, SLC39A6, RHOG, FRMD8, CXADR, CD276, STX2, SCRIB, CLSTN1, NRAS, NOTCH2, CSNK1G3, MYO1E, CDC42, DDR2, SLC31A1, BTN2A1, ANXA6, CNP, GNA13, RRAS, GNA11, PTPRK, CPM, GPR107, OSBPL5, ARF6, EZR, ATP11C, PTPRJ, MICB, RAB27A, RAI14, GNAI1, SLC19A2, CCNYL1, EPB41L2, ITGA2, GTF2I, DSG2, LRRC8E, STX3, MYO1C, VASN, UBE4A, FAM177A1, CYRIB, RAP1A, EPS15, CDC50A, MARCKSL1, ATP2B1, ATP1B3, RAP1B, AP2B1, HLA-C, ITSN2, CD55, SLC26A2, LMNB1, CNNM3, AP2M1, FSCN1, CD9, CD44, MGRN1, RRAS2, CNNM4, EFNB1, STEAP3, STXBP3, GNAS, UBTD2, CD109

Column: LSA-2022-01380_TableS2.xlsx-Summary_PM-sgMAP4K4_sgCTL; LSA-2022-01380_TableS2.xlsx-C_PM_sgMAP4K4_vs_sgCTL-Gene; LSA-2022-01380_TableS2.xlsx-C_PM_sgMAP4K4_vs_sgCTL-Gene_Symbol; LSA-2022-01380_TableS2.xlsx-C_PM_sgMAP4K4_vs_sgCTL-Unnamed_17; LSA-2022-01380_TableS2.xlsx-C_PM_sgMAP4K4_vs_sgCTL-Gene_name
Genes (324): SLC44A2, RAB6A, SH3BP4, PPP3CA, SYNE2, GNAQ, CNNM3, ULBP2, GNAI3, KRAS, OSBPL9, PLAUR, ATP7A, LMNA, FARP1, YES1, RALB, DLG1, SLC39A14, UBTD2, CXADR, STON2, PROCR, USO1, GOLGA1, SLC29A1, LLGL1, EFR3A, MSN, SQSTM1, ATP11A, LMNB1, ATP13A3, ATP2B3, EGFR, GPC1, RAB27A, SLC9A1, GNAI1, ENG, RRAS, DMD, SNAP23, LRRC8A, STX4, ALDOA, LRRC8D, CAB39, RAB22A, PIP4K2A, CDC50A, SLC39A10, GIPC1, CHMP6, PIP4K2B, SLC43A2, EPHB4, PXN, TTC1, SEMA3C, CSPG4, SLC16A1, ATP11C, ATP1B3, EPN2, CLSTN1, CD44, B2M, TENM3, CCNYL1, L1CAM, TNFRSF10A, RAB3D, RHEB, HLA-A, RDH14, BICD2, GNG12, C2CD5, RAB23, GPRIN1, F3, AP2A2, ADAM15, APPL1, BCL2L12, FLVCR1, SCRIB, TLN1, CLN5, SLC7A5, AXL, RAP1B, OSBPL5, NOTCH2, HLA-B, SPDL1, STX3, GNAI2, CD59, TBC1D24, SLC5A6, ARF6, TMEM222, INSR, PIP5K1A, MGRN1, EPB41L2, FYN, GOLGA7, PLS3, FIBP, CD9, EPB41, MYO1C, ATP1A1, CADM4, NCS1, KIDINS220, MYO1E, PLXNA1, ITGB5, CD276, ABCC1, SLC39A6, EPB41L1, PLXNB2, USP33, GNB4, TMEM132A, ROBO1, MICB, IL6ST, SPAG1, VASN, UBE4A, SLC43A3, EPS15, PTPRJ, CD99L2, CNNM4, NHERF2, EPN1, CNP, USP19, SLC20A1, CPM, PTGFRN, LSR, ALCAM, BSG, PTPRF, SLC1A5, FAS, CD46, ESYT2, ABCC4, SLC29A2, RAB3A, AP2S1, STXBP3, CROCC, STEAP3, IL10RB, GNB1, JUP, PTPRA, LGALS3, NRAS, MPZL1, MYO1B, FSCN1, ITGAV, JAK1, SLC12A7, RHOB, FMNL1, CADM1, VCP, TMEM237, DAG1, SNTB2, BTN2A1, PTPRS, ITGA1, SLC1A4, SLC4A7, PTPRK, ITGA6, ATP2B4, ITGA5, BASP1, FRMD8, CD47, SNX9, RAB8B, DSG2, LRRC8E, IGF1R, SLC19A2, HLA-C, BCAM, SLC3A2, SLC7A1, LRRC1, ADAM17, TIMP2, GNA11, FAM177A1, RAB35, ITSN2, MET, GNA13, CFL1, DCBLD2, CDC42, CD109, ULBP3, DSTN, SLC38A10, MPP7, NUMB, EFNB1, CFL2, ATP2B1, KIAA0319L, RAP2B, NF2, CTDSPL, MARCKSL1, CLIC4, GNAS, SLC30A1, ADAM9, ROR1, PPP1R16A, ITPRIP, EPB41L5, SLC26A2, GNPTG, AIDA, RAB8A, IGSF8, GPR107, EPS15L1, SLC2A1, CD99, RHOG, INPP5A, RAP2C, ANO6, RP2, PVR, NOTCH1, AP2A1, ITGA3, DAB2, CTNNAL1, CD81, ABCB1, CPD, EZR, RASA3, ITGB8, RAB13, VANGL1, ISOC1, CASK, AP2M1, RAI14, SLC12A2, VRK1, HSPG2, CYRIB, S100A10, RRAS2, ANXA6, IGSF3, SLC19A1, ICAM1, PPP3R1, AGFG1, METTL9, PLD2, LYN, ITGA2, MCAM, DDR2, RALA, CLDND1, NPTN, RAB31, CD55, RAB34, INF2, ATP1B1, ZDHHC5, GNB2, STXBP2, PRNP, RHBDF2, CD58, TRIM23, LTBR, ITSN1, SNTB1, F11R, SLC16A3, SLC7A11, NUP155, CLMP, NHERF1, RAP1A, SLC4A2, EPHA2, LRRC57, RHOA, PANX1, AP2B1, SLC31A1, CD70, GTF2I, ANTXR1, LIN7C

Column: LSA-2022-01380_TableS2.xlsx-Summary_PM-sgMAP4K4_HGF_sgCTL_HGF; LSA-2022-01380_TableS2.xlsx-D_PM_sgMAP4K4_HGF_vs_sgCTL_HGF-Gene; LSA-2022-01380_TableS2.xlsx-D_PM_sgMAP4K4_HGF_vs_sgCTL_HGF-Gene_Symbol; LSA-2022-01380_TableS2.xlsx-D_PM_sgMAP4K4_HGF_vs_sgCTL_HGF-Unnamed_17; LSA-2022-01380_TableS2.xlsx-D_PM_sgMAP4K4_HGF_vs_sgCTL_HGF-Gene_name
Genes (325): ADAM17, LGALS3, VANGL1, CD47, BICD2, ATP2B4, FSCN1, ZDHHC5, FAS, AP2M1, PROCR, CD276, FARP1, RHOB, CDC42, ULBP2, B2M, PPP3R1, SLC38A10, LMNB1, RAB34, IGF1R, ABCB1, SPDL1, MYO1B, SLC3A2, DMD, RASA3, SLC44A2, ATP1A1, EPHA2, LSR, RAP2C, GIPC1, ATP1B3, MARCKSL1, SEMA3C, CFL2, TENM3, ATP2B1, HLA-B, GPC1, ABCC1, RHEB, NHERF2, ATP11C, CHMP6, BTN2A1, PIP4K2B, PLD2, PLAUR, ATP7A, SLC16A1, ITGA5, FIBP, CNNM3, NRAS, ATP13A3, GPRIN1, GNAI1, LRRC8E, CTDSPL, STXBP2, CADM4, SLC30A1, SLC16A3, TNFRSF10A, IGSF3, AGFG1, SLC7A11, DDR2, AP2S1, CPD, STX3, ITGB5, ADAM9, MPP7, SNAP23, IGSF8, USP19, PLCD3, RHOA, RAB6A, LMNA, CLN5, RAB35, JAK1, LRRC8A, TLN1, FYN, ERCC4, TIMP2, ITGB8, FLVCR1, EFNB1, SH3BP4, SLC4A2, TMEM222, CNNM4, C2CD5, ITGA6, TMEM237, AP2A2, CROCC, SLC7A5, CD55, AXL, EPHB4, CD44, NHERF1, AIDA, NPTN, LTBR, SLC19A1, GTF2I, PIP4K2A, PTPRK, MET, CD9, EPS15L1, USO1, ATP2B3, SPAG1, RAP2B, VASN, PRNP, PXN, ITSN2, OSBPL5, ITPRIP, RAI14, LYN, ITGA1, RMND5A, GNB1, BASP1, EPB41L5, SLC7A1, PTPRJ, ATP1B1, ITSN1, RAB8B, FMNL1, TTC1, F3, SLC12A7, SCRIB, PANX1, MPZL1, PPP3CA, USP33, EPB41, FRMD8, OSBPL9, GNA13, GNAI3, SLC12A2, SLC19A2, CD99L2, LLGL1, NOTCH1, GNG12, NF2, CSPG4, RP2, SLC29A2, BCAM, CPM, GNB2, CD109, CLIC4, EPS15, SLC26A2, RHOG, YES1, GNAS, EPB41L2, NOTCH2, TBC1D24, METTL9, DAB2, L1CAM, RAB3D, VCP, ANTXR1, SLC9A1, ITGA2, LRRC8D, EPN2, INSR, LRRC57, RRAS2, F11R, MSN, MCAM, HSPG2, CLSTN1, SLC20A1, HLA-A, GNAQ, ENG, RAB27A, CSNK1G3, SLC39A10, VRK1, CD70, CD59, MYO1C, PTPRS, AP2B1, CADM1, SYNE2, SLC31A1, ANXA6, SNX9, RDH14, RALA, ROR1, PLXNB2, RAP1A, RALB, SLC39A6, ARF6, CD46, PVR, RAB23, EFR3A, PTGFRN, RHBDF2, SLC5A6, CNP, DAG1, GNB4, BSG, CTNNAL1, PLS3, CCNYL1, STEAP3, PIP5K1A, STON2, INF2, SLC43A3, STX4, ADAM15, RRAS, AP2A1, APPL1, CDC50A, NUMB, PLXNA1, CASK, LIN7C, LRRC1, GNAI2, RAB13, ITGAV, SQSTM1, NUP155, MICB, SLC4A7, UBE4A, IL10RB, ALCAM, ISOC1, DSG2, PTPRF, EPB41L1, GNA11, FARP2, GPR107, DSTN, KRAS, SLC29A1, S100A10, PTPRA, SNTB2, KIAA0319L, SLC43A2, SLC1A4, MGRN1, ITGA3, RAB3A, ANO6, CLMP, GOLGA1, CFL1, RAP1B, SLC39A14, DLG1, STXBP3, ADCY9, ABCC4, SLC1A5, TRIM23, UBTD2, EPN1, STOM, GNPTG, CXADR, MYO1E, CD58, MYO10, CD99, CYRIB, TMEM132A, RAB8A, JUP, EGFR, DCBLD2, ALDOA, ATP11A, CD81, ROBO1, ULBP3, ICAM1, GOLGA7, BCL2L12, FAM177A1, EZR, SLC2A1, SNTB1, HLA-C, ESYT2, RAB31, KIDINS220

Column: LSA-2022-01380_TableS5.xlsx-Table_S5-siRNAs
Genes (19): CTBP1, RAC1, ARF6, CDC42, ARHGAP26, RHOA, SH3GL2, CLTC, SH3GL3, FLOT1, FLOT2, CAV1, DNM2, MAP4K4, PVR, SH3GL1, CD276, LDLR, DNM1

Column: LSA-2022-01380_TableS1.xlsx-Summary_TM-sgCTL_HGF_sgCTL; LSA-2022-01380_TableS1.xlsx-A_TM_sgCTL_HGF_vs_sgCTL-Gene; LSA-2022-01380_TableS1.xlsx-A_TM_sgCTL_HGF_vs_sgCTL-Gene_Symbol
Genes (900): NRP2, UBAC2, RELL1, CD70, ABCA3, GANAB, TAPBP, EFNB2, ARSD, ATP1B3, ANKLE2, LAMP1, DDOST, SLC35B2, CPM, VMP1, SLC38A10, SCCPDH, ROBO1, YIPF3, FAR1, ACP1, JAM2, RTN4, VAPB, SRPRB, ADGRE5, DST, ALG8, PLD3, ZFPL1, MAVS, LRP11, CNOT1, MGAT1, SEC22B, IFITM3, ERGIC3, CYP2S1, CD99L2, CISD2, TOR1AIP2, GDAP1, PTPRF, ABCB6, BCAP29, TOMM22, PTPRG, TM9SF2, CD274, NDUFB11, WDR33, TAP2, ITGA6, TECR, STT3B, TMEM165, LRRC8E, SCD, CYP1B1, RMDN3, FKBP7, SLC7A5, CLSTN1, TMEM164, SLC39A14, TMEM175, TMEM119, LETM1, GALNT7, SDF4, HSPA13, EPHB2, FKBP1A, ZDHHC13, AGPAT3, TMX2, EPHA4, STT3A, ABCD3, BSG, STX7, APOO, CDKAL1, MEST, TBC1D20, CEMIP2, F11R, SURF4, AUP1, KDSR, MOGS, NEU1, M6PR, SUMF2, ABCA13, SNX14, LPCAT3, TWSG1, ATP13A2, SNX13, AGPAT1, RETREG3, GTF3C3, NFASC, SLC2A1, EPHB4, RETREG2, SACM1L, MARCHF6, LRIG2, PCDHB8, GNS, MT-ND4, TAPBPL, SCARB1, APOL2, ATP13A3, S100A10, ATP1A3, SLC44A1, MRC2, EPHA2, DNAJC1, ITSN1, SEC63, UBE2J2, MLEC, PRAF2, NBAS, PRDX4, PPFIA1, COL4A2, FDPS, ACSL1, SELENOS, BRCA1, TMEM87B, SPTLC2, ELFN2, TMEM87A, MAN1A2, FXR1, ALG5, HACL2, CRTAP, ERGIC1, CTSA, CPOX, CCDC134, LRP8, TMEM126A, STX17, SPINT1, ERMP1, SIRPA, ITGB5, LETMD1, VAMP4, NCAM1, TMEM168, FAM171A1, HUWE1, GGCX, SUSD5, DDR2, HYOU1, AKAP1, MAN1B1, ECHDC1, COMT, STX1B, ZDHHC6, SLC29A2, TMX4, CS, PCMT1, CD33, SUN1, MYOF, DPM3, TMED1, ATP11C, ACSS3, PRMT3, EXOG, TNC, IL13RA2, DSG2, FTO, CLPTM1L, EXT2, ZDHHC5, MGST1, TMED3, LMO7, RABGAP1, SPCS2, CAPZA2, SLC12A2, ERLIN1, TGFBR1, STRBP, ATL3, AMFR, TOR1AIP1, DHRS7, ACSL4, GOLGB1, CDYL, ATP6V0A1, ARMC10, UBXN8, SCARB2, USE1, KTN1, PROCR, P4HA2, PLXNA2, NECTIN2, INTS14, TNFRSF8, HACD3, SLC7A1, ATP1A1, TIMM50, GPAA1, B4GALT1, AIFM1, TPM1, FNDC3A, AFG3L2, TMC5, NCLN, ATP9A, MID1, MTX1, CRLF3, TMEM33, GGT7, GET1, TMEM209, TGFB2, ELOVL1, GLB1, NPC1L1, TNFRSF10B, DCAKD, PRCP, SPAG9, PRNP, PFKP, TMED5, ESYT2, ENPP4, WLS, TXNDC12, TMEM237, VRK2, B3GALNT1, SEL1L, ARHGAP1, SLC5A6, LMAN1, NEMP1, DNAJB11, CNTNAP1, HMOX2, FTH1, SMPD4, TMX1, SLC12A9, TAP1, CSPG4, SIL1, OXA1L, SLC25A3, CYB5R1, ALG1, PNPLA6, TP53, DDRGK1, ADAM15, SYNJ2BP, TM9SF1, CPD, PCDHB5, COX15, VAMP7, RDH10, RUSF1, ARSB, LRRC59, NPC1, PTPRS, ABCB10, ABCB7, SFXN3, MACF1, DSC1, ATRN, VKORC1L1, SRP14, VEZT, TMED10, NSDHL, ATP2B1, TTYH3, LAYN, FAM162A, ALG9, SCAMP1, DTNA, ENPP1, UTP18, HLA-E, ESYT1, SUN2, PLXNA1, SEC11A, DHCR24, CD46, VANGL1, ALDH3A2, EBP, VAPA, DNAJC5, CD302, DEGS1, GALNT2, SLC25A6, PXDN, SLC35C1, ITPR2, RRM1, COXFA4, SQLE, ABHD16A, ATP2B4, PPIC, IFNGR1, COQ6, SNAP23, JPH1, RER1, MFF, STX8, TMEM43, ADAM17, TMEM132A, TOMM70, VTI1B, DCBLD1, MGAT2, LPCAT1, SFXN1, CLCC1, SCFD1, HLA-F, PSMD8, PIGT, STX16, MAN2A1, SPNS1, ITGA3, MTFR1L, ELMO2, FAT3, BCAP31, HEXB, CADM1, SV2A, LBR, SPTLC1, SDCBP, ATP6V0A2, TDRKH, NECTIN1, LGR4, NAT10, ANPEP, FKBP14, CNTNAP3, UBA2, CYB5A, CRELD1, DPAGT1, GOLM1, SLMAP, CFAP91, L1CAM, GOLM2, KDELR1, ELOVL5, MMP14, CD44, ADAM9, PGRMC2, PYCR1, PLPP2, SLC29A1, GUSB, TMEM68, LEMD2, NOTCH2, CDH4, MIA3, SLC9A1, MARS1, EEF1E1, LRRC4B, RAP1B, RHOT1, CKAP4, CYP20A1, TEX264, EGFR, CNNM3, PHLDB2, AXL, FAM234A, MRPL42, NPTXR, ATL1, TXNDC15, SEMA4C, ROR1, PGRMC1, ECM1, SORT1, SLC7A11, DYSF, SLC4A2, ST3GAL5, PANX1, NTM, PCDHGC3, ULBP2, HTRA2, DAG1, GOLIM4, SLC16A1, ACVR1, KCNMA1, PDZD8, NDUFB8, MBOAT2, QARS1, ALG11, GPHRB, ATP7A, FADS1, KLRG2, HM13, NECTIN3, OCIAD1, SCAMP3, MBOAT7, ENG, NPTN, GPAT4, CAV1, ERP29, TENM2, PRPF38B, C6orf89, YIF1B, YIPF4, LNPK, ABCC1, HLA-B, ATP2A2, TFRC, NCEH1, STIM2, ACP2, CLGN, MT-CO2, GPR107, SLC9A6, ABHD6, PTRH2, RBM3, RNF149, ITGB3, LRPAP1, EPHX4, ENDOD1, TPBG, FGFR1, ATP11B, FZD7, STX6, THOC3, CD99, ITGB1, FKBP8, RTN1, SLC44A2, TMEM70, SLC35F2, ACSL5, LCLAT1, NT5E, ATP12A, TMED4, ANTXR1, DHCR7, C1GALT1, CYB5B, ACSL3, CD47, BCL2L1, ARL6IP5, ATP1B1, TENM3, IGSF8, SPCS1, SGPL1, BANP, SLC38A7, LEMD3, SIGMAR1, OSBPL8, GXYLT1, ITGA1, NUP210, PAM, SLC19A2, ENTPD5, SLC61A1, METTL16, CDH11, VTI1A, MPZL1, LNPEP, SLC38A1, SLC1A5, SMARCC1, DHX36, TMEM192, SCAMP4, AMIGO2, DKC1, LRRC15, MTHFD1, SLC39A10, MPDU1, GPD2, SLC7A6, HERC4, SLC19A1, CYBC1, ARMCX3, STX12, EPDR1, SEMA4B, HLA-A, ABCC4, CANX, SLC12A4, ADPGK, CLSTN3, MAGT1, LDHA, MCAM, PLRG1, CYP51A1, HTATIP2, ANO10, TYW1, TMT1A, CD63, STRAP, BLTP2, FAM20B, CXADR, SLC31A1, STEAP3, TMBIM6, CNNM4, LRRC8A, RRBP1, PGAM5, CLN5, ETV6, PAG1, NDC1, USP48, EMC7, KIDINS220, MXRA7, EFNB1, SLC2A3, APMAP, POR, CDC50A, PVR, ATP11A, LRCH4, LMAN2, UGGT1, TNFRSF1A, CUX1, TMEM65, RPN2, NT5C3A, SLC6A15, SLC35F6, TMPO, PACC1, FLVCR1, EMC10, B4GAT1, NUDC, CTSZ, RHOT2, KIRREL1, PSEN2, STIM1, DAGLB, ITFG1, UBE2J1, RETSAT, PLOD2, POMGNT1, SPPL2A, SLC27A4, FAM3C, SNRNP40, BPNT2, EXTL2, HSD17B12, ZMPSTE24, EMB, IGSF3, SLC30A6, ANO6, SEC61A1, CACHD1, STRA6, DPY19L1, RDH11, ATP6AP2, BCL2L13, TRHDE, HMOX1, APLP2, BTN2A1, ARF4, NRP1, ADGRL2, CLMP, ATP5MK, TNFRSF10A, REEP5, FIS1, SLC33A1, PREB, NUP50, CD81, DCBLD2, ODR4, GOSR2, DHODH, CNST, DNAJB12, PDGFRB, DHRS7B, GOSR1, C1GALT1C1, VAMP3, POMK, HDAC2, TM9SF4, PLAUR, PODXL, ATP5PB, IGF2R, LTBR, MFN2, PTPN1, STBD1, TMEM115, F3, TMED7, GPX8, FAT1, NUCB1, MOSPD2, JAM3, CERS2, PAAF1, YIPF6, ELP6, CHCHD3, RPN1, ABCB1, ATP2B3, SLC20A1, FUT8, B3GLCT, APH1A, PIGS, TEX2, SGPP1, DNAJC10, LDLR, LRRC8D, EIF2AK3, APP, SLC30A1, TMUB1, STXBP2, INSR, ITPR3, ITGA4, STX4, SDF2L1, CDS2, CLMN, SYPL1, PIGG, ATXN2L, ABHD12, PON2, NRG1, VPS26B, SLC25A12, ATL2, IGF1R, ANKRD46, SYVN1, LMAN2L, CYP4F11, PPIB, HLA-G, PTPRA, SLC25A4, PIGU, FMNL1, TGOLN2, ITGA5, TOR1B, ALDH6A1, FADS2, GALNT1, RTN3, MET, ADCY10, CAV2, TMEM222, FAF1, USP19, ICAM1, YIF1A, FKBP11, SLC16A3, SSR1, HMGCR, SLC1A4, YME1L1, ITGB8, CEP170, ERGIC2, NAGPA, MME, GOLGA5, THOC1, MSMO1, PKN2, GALNT14, PDIA4, ATG9A, ATP2C1, CLCN3, MARCHF5, GPAT3, BNIP1, TMEM106B, SLC3A2, TM9SF3, CADM4, CD9, NRK, STX18, DNAJC13, HBS1L, CD58, EMD, STX10, SLC35E1, SLCO2A1, UBA6, HLA-C, SEC62, PTPN2, LPCAT4, UTP4, ITGA2, TIMMDC1, DERL2, ALCAM, LSR, SLC38A2, NUCB2, GNL2, CPT1A, SLC25A5, VRK1, MTDH, PTPRJ, SLC26A2, EXD2, PRXL2A, SOAT1, VLDLR, TMTC3, MSRB3, LYSMD3, FURIN, NDUFB5, ACSS1, CLPTM1, LAMP2, CD276, CERS6, ITGAV, ZFYVE27, IL10RB, RDH14, ZMYND11, TMED9, TMED2, PPIL3, LMTK2, RETREG1, VASN, CADM3, ECE1, PTGFRN, ASPH, CDC27, ATP5MF, CCDC51, HERPUD2, PTPRK, BCS1L, PTK7, NCSTN, PLBD2, B3GAT3, PIGK, OCLN, B4GALT5, STARD3, ARL6IP1, KIAA2013, EOGT, CRIM1, TGFBI, KIAA0319L, NEO1, CD320, SLC43A2, BTN3A3, SLC12A7, DIABLO, TMX3, ACBD5, SLC4A7, RYR1, OS9, LRP1, POM121C, LRRC8C, ADAM10, GLG1, CANT1, COA1, ATP6AP1, SLC38A9, WFS1, COX4I1, STOM, SLC39A6, STX3, BCAM, QSOX2, THEM6, CDH2, TMEM205, MLF2, METTL15, CDCP1, YIPF5, TBL2, C2CD5, SLC30A7, GDE1
